Paper: PMC11308768
Gene lists read by software from the paper's tables and supplementary files (Rummagene). Names were converted to human gene symbols, whatever the organism studied; row order is not kept.

Column: la4c01656_si_001.pdf-2-Sample; la4c01656_si_002.pdf-2-Sample
Genes (5): ST13, GTF2H4, ANXA2, GTF2H3, CASP1
